Source: Rummagene, which extracts columns of genes from supplementary tables. Genes are given as human symbols even where the study used another organism, and not in the table's order.

Genes (6): CRP, IL10, IL17A, IL2, IL4, IL6
Column: v1.xml-Table_4-Unnamed_0; v1.xml-Table_5-Unnamed_0

Paper: PMC11436485
